Paper: PMC12270787
Gene lists read by software from the paper's tables and supplementary files (Rummagene). Names were converted to human gene symbols, whatever the organism studied; row order is not kept.

Column: Table2.xlsx-Sheet1-Supplementary_Table_2
Genes (126): ACSF2, ADIPOQ, AHCY, AKR1C2, AKR1C3, ALB, ALOXE3, AMN, ANGPTL7, AQP3, AQP5, AQP8, AR, ASNS, ATP6V1G2, AURKA, BEX1, BID, BRDT, CA9, CAV1, CBS, CD44, CDC25A, CDCA3, CDKN1A, CDKN2A, CDO1, CGAS, CHAC1, CHP1, CP, CPEB1, CXCL2, CYP4F8, DDIT4, DDR2, DPEP1, DRD5, DUSP1, ENPP2, EPAS1, ETV4, EZH2, FABP4, FADS1, FADS2, FANCD2, FGF21, FLT3, GALNT14, GDF15, GLS2, GPT2, GRIA3, GSTM1, HAMP, HCAR1, HELLS, HILPDA, HMOX1, HSD17B11, IFNA1, IL1B, KIF20A, LCN2, LIFR, LPCAT3, MAPK3, MEF2C, MIOX, MMP13, MPC1, MS4A15, MT1G, MYCN, NCOA4, NDRG1, NEDD4L, NGB, NOX4, NR5A2, NT5DC2, PANX2, PDK4, PLIN4, PPARD, PPP1R13L, PRDX6, PRKAA2, PROK2, PROM2, PSAT1, PTGS2, RARRES2, RRM2, SCD, SCP2, SESN2, SLC11A2, SLC1A5, SLC2A1, SLC2A12, SLC3A2, SLC7A11, SLC7A5, SMAD7, SMPD1, SNCA, SOX2, SRXN1, SUV39H1, TERT, TFAP2A, TFR2, TIMP1, TRIB3, TSC22D3, TXNIP, TYRO3, VDR, VEGFA, VLDLR, WWTR1, ZEB1, ZFP69B

Column: Table3.xlsx-Sheet1-Supplementary_Table_3
Genes (67): ADA2, ARHGAP25, ARHGEF6, BIN2, CD180, CD2, CD247, CD28, CD48, CD74, CD96, CHST2, DOCK2, DOK3, FAM78A, FGD2, GAB3, GBP1, GBP2, GBP4, GIMAP7, GIMAP8, GNGT2, HLA-DMA, HLA-DRB1, IFIT3, IL10RA, IL21R, KLHL6, LAIR1, LAP3, LILRB1, LIMD2, LTA, LY86, MAP4K1, NCOR2, NFAM1, NLRC3, NRROS, P2RY10, P2RY8, PARP9, PLEKHO2, PPP1R16B, PREX1, PSTPIP1, PTPRC, RASSF2, RASSF5, RHOH, SIRPG, SLA, SLAMF1, SLC15A3, SPI1, STAT1, STX11, TAGAP, TASL, TESPA1, THEMIS2, UBASH3A, UBE2L6, WAS, WDFY4, WIPF1
